Paper: PMC4172779 (part 2 of 2)
Gene lists read by software from the paper's tables and supplementary files (Rummagene). Names were converted to human gene symbols, whatever the organism studied; row order is not kept.

Column: 13048_2014_87_MOESM1_ESM.pdf-76-C3orf17
Genes (42): TSLIG3A, ATRNL1, GORASP2, UNC50, THUMPD3, ADGRA2, C2CD2, NOL11, C2CD3, TMEM87A, VIRMA, RWDD3, POC1A, PNISR, RPL36, WWTR1, NDUFAF3, MPC2, CNOT10, HIGD1A, PTPN23, HINFP, LTAP1, MMACHC, DCAF13, SNED1, ACOT11, PTCD1, UPF2, AAR2, IBTK, LRP10, TBC1D10B, NECAP1, SAMHD1, ZNF473, RPAP1, DNAH1, NSMF, REXO2, IFFO1, EEF1AKMT3

Column: 13048_2014_87_MOESM1_ESM.pdf-77-PIP3-E
Genes (42): CNTNAP2, TRPC4AP, CHTOP, WIPI2, INTS1, LTN1, DCAF4, PHF19, B3GAT3, ARL5A, LSM14A, SENP6, PYGO1, RIBC2, TANC2, MTG2, LDLRAP1, ZBTB20, EPC2, CCDC9, KLK13, OR1J4, TIAM2, HERC4, SENP3, CHD5, OR1A2, SZRD1, POLDIP2, IRF2BP1, APPL1, WSB1, SS18L1, GMEB2, PRPF31, NAT9, FBXW2, ZNF500, GPSM1, ANKRD17, FBXL4, OR1C1

Column: 13048_2014_87_MOESM1_ESM.pdf-78-C6orf123
Genes (42): DAZAP1, OR8G1, AK5, OR11A1, OR5K1, FAM162A, GNL3, EHF, OR7A17, OR2M4, INTS6, CNNM3, SLC17A5, PLEK2, KCNG2, FBXO10, ERAL1, PPP1R14B, OPTC, GAPDHS, CABYR, OR10A3, NKX2-8, FGF21, TIMM10B, LCE2B, FBXO9, TIMM8B, PLA2G2D, CLDN17, BLOC1S6, OR2K2, CNNM4, NARF, HEYL, OR2L2, GALNT8, TSPAN17, ANKRD2, OR10H3, OR8B8, IL1RAPL2

Column: 13048_2014_87_MOESM1_ESM.pdf-79-OR10H1
Genes (38): TRUB2, OR7C1, FOXD3, HBP1, TBL2, ITGB1BP2, MTBP, PPA2, PKD2L2, AATF, OR2H1, BEX3, SRPK3, CNPPD1, UQCRQ, SND1, RPUSD2, OR7A5, LYPD3, LAMP3, PABPC1, FETUB, USP21, NUFIP1, RGS17, OR4D1, NPTN, HAVCR1, CACNG5, ELP4, ACAD8, FGF22, SMR3A, KCNV1, BSCL2, SH3YL1, OR1J2, STAU2

Column: 13048_2014_87_MOESM1_ESM.pdf-80-CACNG4
Genes (42): ZNF777, TP53TG5, NFU1, NAAA, RBMXL2, IL36B, SDCBP2, ERLEC1, DISC1, OXGR1, TAF5L, ARHGEF16, STK36, ARFIP1, GLS2, FILIP1, PRELID1, GPKOW, AFF4, BRPF3, KCNH5, EIF2AK1, RNF115, DKKL1, IL17B, TUBG2, ADAMDEC1, RND1, BBS9, GPR78, AHDC1, SALL3, SULT1C4, DENND2A, BMP10, SMPDL3B, SERP1, GPR162, SULT1B1, MMADHC, HSPB7, SIGLEC9

Column: 13048_2014_87_MOESM1_ESM.pdf-81-MOCS3
Genes (35): TOR2A, NKIRAS2, ZC3H7A, COMMD5, CDH19, EIF3K, MCTS1, MRPS28, DBNL, EML4, PCDH11X, ACAD9, HTRA2, KLF15, DESI1, MRPS18B, SPCS1, UTP20, AAMDC, TMEM230, C19orf53, POLM, P2RY10, LAMTOR2, CECR2, FLVCR1, CCDC22, COA3, HDHD5, TMEM97, MACROD1, BZW2, BKGD, RAB30, KCNMB4

Column: 13048_2014_87_MOESM1_ESM.pdf-82-SETD2
Genes (40): EEF2K, SNX11, MRPL22, ANKRD11, CFAP20, GNL2, TIMM22, MED4, REPIN1, YPEL1, SEC61A1, CNIH4, LGALS13, ICOS, TAGLN3, UQCR10, PHPT1, PARVB, SAP30BP, CD274, GMPPA, COMMD9, DDX25, HEMK2, SAC3D1, C11orf21, PCDHB1, THYN1, CTNNA3, NXT1, ZDHHC8, OLA1, ALG5, ST8SIA5, USP25, UBIAD1, ANAPC2, SSU72, STRN4, DROSHA

Column: 13048_2014_87_MOESM1_ESM.pdf-83-NENF
Genes (43): CD209, SCAPER, ZNF354C, FSCN3, SLC39A2, BAZ2B, OBP2A, ZFTRAF1, SERTAD3, IL20, UBQLN1, DUOX2, KLK12, CXXC1, CHST11, MRM2, IL22, CUZD1, NOP53, ITSN2, EHD2, TLX3, DNTTIP2, CLDN20, DNMT3L, MINK1, ARHGEF3, KCNIP2, NT5C, ANO7, WRAP73, TAX1BP3, RAX, A1CF, SLC2A8, PODXL2, KLK14, NOX3, KCNIP1, POLR1H, TBX21, SOX8, UBQLN2

Column: 13048_2014_87_MOESM1_ESM.pdf-84-RDH8
Genes (41): TMX2, FAHD2A, MED31, TXNDC11, YARS2, COPS7A, AMDHD2, PRLH, ASCC1, PI15, FIS1, HEBP1, SSUH2, TMED7, MRPS16, SLC35H1, NOSIP, TRAT1, SIDT2, COQ6, ST8SIA3, TAS2R7, VILL, TPRKB, ZNF593, EXOSC1, IRX4, ISOC1, MLXIPL, F11R, NDUFA13, FAM135B, DHH, POLR1D, TAS2R4, CALHM2, TAS2R13, SLC35B3, TVP23B, AK3, CUTC

Column: 13048_2014_87_MOESM1_ESM.pdf-85-ADIPOR1
Genes (38): RPL26L1, CERCAM, SS18L2, RDH11, ZNF580, SAR1B, NDUFAF1, TRAPPC12, DBR1, HGH1, ASB3, VPS28, HAO2, IFT52, TUBD1, A4GNT, DCTN4, PHF11, CLDN18, CRBN, CCDC174, MRTO4, COPZ2, TFB1M, COQ4, LUZP4, RMDN1, ZNF706, LEF1, METTL9, ING4, ELOA2, ABHD5, CYB5R4, EMC4, PHF20L1, SERPINA10, MYO15A

Column: 13048_2014_87_MOESM1_ESM.pdf-86-PAIP2
Genes (43): KCNK9, MRPL27, KLF3, TAOK3, NRN1, TFDP3, PCDH12, CLEC1A, FZR1, FAM13B, GCNT4, PHF21A, MRPL35, RXFP3, HOOK1, PDZD11, WAC, SPMAP2, FAM53C, TLR8, TIMMDC1, AHSP, MTRES1, ARL17A, MRPL51, TNFRSF12A, COA4, ECSIT, PBDC1, SCAND1, MS4A4A, BET1L, MBTPS2, CLEC1B, AMZ2, CDKL3, BPIFA1, RASL12, NT5C3A, CD320, ARL6IP4, SPG21, SPTBN5

Column: 13048_2014_87_MOESM1_ESM.pdf-87-CDC40
Genes (44): FAM8A1, IP6K2, ATRAID, ANAPC5, YTHDF2, TEX264, HSD17B7, RWDD1, TRAPPC4, ANAPC11, AIG1, SIRT6, NOP16, TMA7, WNT16, JKAMP, ANKFY1, ISYNA1, ZCCHC17, SPOUT1, UFC1, AMOTL2, WDR83OS, TRMT112, DDX41, REV1, PHF7, POP5, NCKIPSD, LARS1, EIF3L, POMP, LCMT1, CWC15, BIN2, CXXC5, TMEM14C, RTF2, MAGEC2, TMEM138, UBR5, VPS54, SUCO, CRLF3

Column: 13048_2014_87_MOESM1_ESM.pdf-88-LARP7
Genes (42): NOP58, MSRB1, KLF13, SARAF, ATP6V1H, LSR, NLK, SF3B6, WWOX, RBMX2, MRPS33, LUC7L2, IFT25, NUB1, CPSF3, MPC1, PADI3, LIPT1, LSM7, PIGT, ZFR, CDK5RAP1, GHRL, SELENOT, CIAO2B, RTRAF, NSG2, AZIN1, DHRS7, HECA, PTRH2, UIMC1, OAZ3, TRIM33, SRRT, TAF9B, CUTA, FBXO40, ASB4, UBE2D4, TMBIM4, METTL13

Column: 13048_2014_87_MOESM1_ESM.pdf-89-CD244
Genes (36): GNG13, NUP54, BCO1, FXYD7, RSF1, TM6SF2, C21orf58, DUOX1, PCBP3, PTOV1, ZFYVE1, TM6SF1, MYOZ2, UBASH3A, TPCN1, SLCO1C1, PPIL3, CPSF2, CHRAC1, A4GALT, MIS18A, BTBD1, MYO3A, C11orf24, TUBA8, RAB24, COQ3, NUDT9, PRKAG3, RIPK4, FXYD4, TM7SF3, SETD4, GALNT7, CDHR5, GPR84

Column: 13048_2014_87_MOESM1_ESM.pdf-90-MRPL39
Genes (42): SHLD2, CYCS, NDUFB11, MIER2, FBXW5, DDX4, GPR85, ARMCX6, MRPS21, ZDHHC13, SMOX, APBB1IP, CRCT1, SEMA5B, HEATR5B, NANS, C11orf71, GAR1, TOLLIP, ATAD2B, TMX3, CCHCR1, DNAJC10, FBXO42, C21orf91, DPM3, TREM1, MTMR12, ASNSD1, CCSER2, ROBO4, SASH3, EXOSC4, XRN1, PRR13, ZFAND6, YIPF1, RIN2, SLC38A2, KCNK10, MOV10L1, DGCR8

Column: 13048_2014_87_MOESM1_ESM.pdf-91-SDK2
Genes (40): FEV, KLHL28, CRLS1, MED18, RBFOX1, AFTPH, CNGB3, ALKBH4, TRIT1, MAP10, EGLN1, MPHOSPH8, DYM, NKX1-1, HES2, BORCS6, EQTN, ERCC6L, LRRN3, ZRANB1, KLHL24, NECAB2, PCSK4, BTG4, TMED9, DDX49, RNF111, P4HTM, DCHS2, TRIM44, FNDC8, ROPN1, PARP14, WDR5B, TBC1D13, FBLIM1, OTUD4, NUTM2F, DDX56, ZNF562

Column: 13048_2014_87_MOESM1_ESM.pdf-92-TRPM7
Genes (42): ALKBH5, DPP8, KANSL2, SNRK, ELP6, CMTM6, FAM120C, APTX, CDKAL1, DEF8, MS4A12, SLC66A1, BCOR, FNBP1L, RASIP1, PAQR5, BEST2, TASOR2, TMEM260, ZSCAN32, ANKRD49, SARS2, VPS13C, MRPL16, WDR55, NXPE4, ESRP1, SIDT1, TTC19, YTHDF1, CWC25, RNF43, GDPD2, CASZ1, ADPRS, TMEM161A, OCIAD1, WBP1L, ODR4, DNAAF5, BIVM, FOCAD

Column: 13048_2014_87_MOESM1_ESM.pdf-93-C1orf109
Genes (39): ANKRD40CL, CT55, TMEM248, SLC52A1, C2orf42, NOL8, INTS11, ZNF770, CZIB, MRPL20, TAPBPL, SLC35F6, FBXO34, FEZF2, PTCD3, PLEKHB2, SLC25A38, ACSM5, PHIP, SUSD4, MCUB, UCKL1, BANP, GEMIN8, ZCWPW1, DET1, OXSM, PIH1D1, OXR1, SSH3, LAMTOR1, AURKAIP1, PDPR, GID8, C1orf159, C9orf40, CRYBG2, TMEM160, RNF31

Column: 13048_2014_87_MOESM1_ESM.pdf-94-ARGLU1
Genes (39): DPPA4, DNAJC17, TRIM62, FANCL, DALRD3, DARS2, SLC38A4, ARL8B, NUDT11, EXD2, MAP1S, LRRC20, MTPAP, ELP3, PIWIL2, GOLPH3L, CCDC87, ATG2B, SLC6A15, SAMD4B, NAT10, WDR70, KLHL11, ETNK2, RMDN3, AKIRIN2, SLC25A36, XKR8, ZNF532, BSDC1, RPRD1A, TMEM39B, KLHDC8A, LRRC8D, MSL2, RIF1, PACC1, SBNO1, TMLHE

Column: 13048_2014_87_MOESM1_ESM.pdf-95-ELP2
Genes (36): MACROH2A2, PARL, LGR4, GIMAP5, THNSL2, SAGE1, ACOXL, CWF19L1, TCP11L1, STRBP, VPS53, IMPACT, PCMTD2, TMEM74B, PHF10, PSPC1, ABCF3, TMEM39A, TMEM63B, DRAM1, TMCO6, RNF121, NCBP3, QRSL1, GIMAP4, SLC29A3, ABHD10, LIN7C, STRADB, SYNJ2BP, SIRPG, IMP3, RSAD1, UEVLD, GPRC5D, SVOP

Column: 13048_2014_87_MOESM1_ESM.pdf-96-SLC30A10
Genes (42): NBPF1, POMGNT1, CDC42BPG, VEZT, AMBRA1, INTS8, BCAS4, ANKRD10, IL17RB, TASP1, FERMT1, PLXNA3, NAGK, NHP2, DEPDC1, CDKN2AIP, TBC1D22B, FOXRED1, CDV3, TTC27, SLC39A4, ENOSF1, PPP4R3A, HIF1AN, STAB2, ZNF407, PRPF40A, RBM38, THUMPD1, UBE2Q1, OSGEP, PIGV, ZCCHC8, KANSL3, DDX27, TENT5A, NPLOC4, DNAH3, ZNF280C, CDCA7L, IWS1, BTBD2

Column: 13048_2014_87_MOESM1_ESM.pdf-97-PACS1
Genes (43): CAND1, ZFP64, MAP7D1, CENPN, ARFGAP1, HR, UBAP2, IARS2, DCAF6, NECAP2, NUP133, KDM3A, PCID2, TXLNG, POLR3E, TSR1, CCAR1, PRR11, RCOR3, VAC14, FGD6, FAM222B, EXOC1, TDP1, CISD1, INTS13, WDR12, VPS35, CCDC88A, ERMARD, EDEM2, RBM22, VPS11, NGLY1, BRK1, CSGALNACT1, ARHGAP15, ATF7IP, CDK5RAP2, ADCY10, GLT8D1, ITFG2, FAR2

Column: 13048_2014_87_MOESM1_ESM.pdf-98-USE1
Genes (35): TMEM234, KLHL4, ERBIN, RCC2, NXF2, ASH1L, KMT2E, ZNG1A, PDGFC, ACSS2, ECHDC1, DMAP1, ZNF395, UBFD1, KIZ, NXF3, GABRQ, ZC3H15, LIN37, NSFL1C, UNC45A, SLC22A11, ZC4H2, LENEP, TEX2, MYO5C, LANCL2, ZKSCAN7, ACTR10, APOM, RNF114, INKA2, ZNF302, SLC50A1, MESP1

Column: 13048_2014_87_MOESM1_ESM.pdf-99-PCDHB15
Genes (37): JPH1, LTB4R2, TRPV5, TRIM39, PCDHB11, SUCNR1, AKIP1, INPP5E, TEX13A, ASCL3, SAR1A, MRAP, GKN1, PANX2, CFAP298, TEX13B, EIF4ENIF1, RNF20, OR2S2, STK31, PCDHB9, TEX15, MTFR1L, IL36G, BTNL2, PCDHB6, DIABLO, KCNK13, BCCIP, PCDHA6, RNF17, PCDHB4, ZNF253, ERO1B, PCDHB3, CTPS2, CHMP1B

Column: 13048_2014_87_MOESM1_ESM.pdf-100-SLC2A4RG
Genes (43): PNO1, EMC7, RAD18, DUS3L, NMUR2, PARP6, IFT46, SPPL2B, CA10, BARHL1, MCCC1, SAXO6, CCDC177, NCLN, WDR93, CEACAM19, KCMF1, UGGT1, PAK6, TMEM167B, ANKS1B, C5orf15, MEPE, BBX, ZC3HAV1, AGPAT3, DHX33, PSMG2, SHD, LGALS14, FMN2, MFF, NIT2, MRPS22, SLAMF8, UBQLN4, SDR39U1, POGLUT1, SEMA3G, STARD7, GRIPAP1, TM9SF3, PRDM11

Column: 13048_2014_87_MOESM1_ESM.pdf-101-CDC42SE2
Genes (42): AKR1B10, TOMM22, DDX24, SALL4, UTP3, PLXDC1, CTNNBIP1, SLC17A7, CASS4, INTS12, RHBG, PLSCR3, CD177, CYSLTR2, SCYL3, LYRM1, ADCK1, PDSS2, MAN1C1, PARP11, CHRNA10, AVEN, GOPC, TMEM63C, RARS2, NUP107, PITHD1, TRPC7, PAK5, CABP4, ANKMY2, SLC12A9, CCDC47, COQ8A, YAE1, JPH2, CHMP1B, RALGAPB, RPGRIP1, PGLYRP4, PHTF2, APMAP

Column: 13048_2014_87_MOESM1_ESM.pdf-102-CAMK1G
Genes (38): AS3MT, ZNF512B, ACTR3B, CORO1B, NMRAL1, SLC12A5, MCOLN1, NLN, GJD2, ZNF287, THAP11, ARFGEF3, PPP4R3B, CNOT6, LRRC47, KIAA1143, MYORG, RHOJ, KIR2DL5A, SLC39A10, TTC7A, STRIP2, BIRC6, KIAA1191, RCN3, ZNF630, AICDA, ZMIZ1, VN1R1, SNX14, ATP10A, GATAD2B, JPH3, ERGIC1, VARS2, SENP7, AMIGO1, SHROOM4

Column: 13048_2014_87_MOESM1_ESM.pdf-103-FAM62B
Genes (42): BAHCC1, DIP2B, GPR158, JCAD, SLAIN2, RELCH, ARHGAP31, INTS2, NUFIP2, KIDINS220, MTA3, CRAMP1, NWD2, BEGAIN, ARHGAP21, TRMT5, ZBTB2, MICAL3, ZFAT, ZBTB4, USP35, ZNF687, STARD9, DOCK6, KCTD16, NYAP2, NYNRIN, RANBP10, TMEM181, RIC1, NLGN2, ARHGAP20, ARRDC3, SEMA6A, PITPNM2, HCN3, TBC1D14, ISLR2, RTL9, SHROOM3, KCNT1, MRTFA

Column: 13048_2014_87_MOESM1_ESM.pdf-104-KIAA1542
Genes (40): WDFY4, PTBP2, MEAK7, NEUROD4, ZP4, HMHB1, ZNF317, CATSPERG, SUGP1, PLEKHA4, CACHD1, SHTN1, LRRC4C, ENOPH1, RDH14, C6orf47, BRINP2, BEND3, EPG5, SLAMF7, NLRC4, ZNF529, FHIP2A, SPTBN4, SEMA4G, CYP4F11, CTDSP1, GPR107, G6PC2, ANO8, CADM3, MS4A7, HAMP, FANCM, SQOR, CAMSAP3, RBAK, NCOA5, CHD8, SLC7A14

Column: 13048_2014_87_MOESM1_ESM.pdf-105-TRAPPC1
Genes (44): TRMT11, KLHL12, HPSE2, OVOL2, DLGAP3, BACH2, MRPS35, DMRT3, EVA1C, CACNG6, PPCDC, PGAP6, TGIF2, SLC25A19, SELENOK, AASDHPPT, PRODH2, OPRPN, ARHGAP22, IL21, CREBZF, ZBED5, ALOXE3, FAM3A, NIF3L1, JAM2, PRM3, SENP2, PRDM13, EPS15L1, PRUNE1, CACNG8, UBL5, ACE2, AVPI1, ABHD17C, SLC5A7, CARD18, EDA2R, CCDC90B, TSKS, HRH4, KMT2C, HIVEP3

Column: 13048_2014_87_MOESM1_ESM.pdf-106-AGBL5
Genes (40): GALNT11, RBM26, PKNOX2, PCIF1, NAA35, PAPPA2, SRR, GPATCH3, RINT1, DHX35, NSUN3, NAPB, SLC17A9, LHPP, C14orf93, SPCS3, PRDM14, DUSP21, SCOC, HEATR6, ANKEF1, GPSM3, PIEZO2, CELF5, EEFSEC, RIC8A, SMAP1, SLC22A23, RNF123, FAM204A, MANBAL, MRPS14, ELMO2, VIPAS39, ABHD4, LDAH, CELA2A, NEUROD6, CIDEC, TSPYL2

Column: 13048_2014_87_MOESM1_ESM.pdf-107-GOLPH3
Genes (43): TENT4B, CPEB1, SEMA4A, MMS19, HS1BP3, ARHGAP9, P3H1, CDH24, CDH22, TMEM168, RNF25, MLST8, HERPUD2, PJA1, DUS1L, NPVF, SOX17, GFRA4, HIF3A, IRF2BPL, CLSTN2, TMEM267, DPEP2, ATG3, MS4A5, XYLT1, MOAP1, CARD9, NOM1, RBSN, ATL2, C17orf75, SPATA1, SIL1, XPO4, TOR3A, MRPS25, EDDM3B, NOC3L, DNAJC1, SUSD1, NXN, CRLF2

Column: 13048_2014_87_MOESM1_ESM.pdf-108-NDST4
Genes (42): HS3ST6, RMND5B, MTARC1, WDR13, ILRUN, UNKL, COPS7B, ANAPC1, METTL17, VPS16, IFT22, BCL11B, PLA2G2F, ACBD3, NUCKS1, RFX7, RUSF1, CTAGE1, SPANXC, SMURF2, GORASP1, RBM15, AIDA, ISL2, AGXT2, PORCN, PARP12, CEP85, CREB3L2, TNS3, SPATA20, MFSD1, TTC23, CCDC136, CLEC7A, ELOVL1, SLC71A1, DDX31, S100PBP, CENPH, KLC2, GIGYF1

Column: 13048_2014_87_MOESM1_ESM.pdf-109-MRPS26
Genes (41): RSRC2, GPBP1, PRR14, OTUB2, MIS12, CRELD1, NOL6, NDRG4, RTN4R, MRPS9, MPPE1, MRPS6, MRPL38, ZNF747, MRPL34, CYP4F12, AUNIP, SLC2A11, BRD9, TMEM135, CAMKV, MRPL1, WNK3, SPATS2, ZSCAN18, NADK, MRPL9, UPF3A, CDK15, MRPL57, MRPL32, DDX50, LRRC61, DDA1, CUEDC2, NBEAL1, BOLL, AACS, DDRGK1, WNK1, MRPL36

Column: 13048_2014_87_MOESM1_ESM.pdf-110-C17orf39
Genes (36): ASPSCR1, PRRG3, NDUFAF5, KXD1, RETREG2, OR51B2, ZNF557, ZNF343, FBXL15, CRELD2, MMP28, ZNF426, CHAC1, FKRP, ERI3, DHX58, TMEM243, FASTKD3, RBM42, TSEN34, TRIM48, MMEL1, ALG8, OR51B4, TMEM43, CENPO, CHCHD7, ZXDC, WDR77, ZNF576, ATG9A, INTS15, BHLHE41, SECISBP2, DCAF10, NOC4L

Column: 13048_2014_87_MOESM1_ESM.pdf-111-FCRL2
Genes (41): ICE2, SH3TC2, C3orf52, RIPOR1, ZMAT4, PANK3, CEP97, CCDC51, FN3KRP, CORO7, ABHD8, GLB1L, EPS8L3, IPO4, FAT4, BCL2L14, SNRNP25, NOX5, PRKRIP1, DHX40, HMBOX1, VCPKMT, CCNJL, SLC52A2, ULBP3, ZDHHC14, MCPH1, MUL1, TMEM53, NPEPL1, MRPL24, WDR25, ZNF322, CHMP6, TIPE2, QTMAN, GALNT14, MORC4, COLGALT1, FASTKD1, ADIPOR2

Column: 13048_2014_87_MOESM1_ESM.pdf-112-TBL1XR1
Genes (42): LMAN1L, DHRS12, ZNF385D, CLMP, NAA40, TXNDC15, RBFA, ZNF669, ELMO3, GSTCD, ZFHX4, ZNF419, CAMKMT, AGMAT, JHY, SPRING1, ZNF665, PEAK1, ARHGAP28, TUBAL3, ZBTB3, BBS10, NEK11, FAM124B, MCTP1, QSER1, ANKRD55, DIPK2B, KCTD17, SLTM, SNX22, ZNF768, LRRC31, FBXO31, MYH14, SLC25A22, HPS6, ZNF408, GSDMD, HHIPL2, EFCC1, LIN28A

Column: 13048_2014_87_MOESM1_ESM.pdf-113-TREML2
Genes (40): TCTN2, RABEP2, UBA5, DNAJB14, DENND2D, MORN1, PDZD7, GREB1L, SVEP1, MAGIX, ANKRD53, ATAT1, CCNP, SETD6, ZNF672, MAB21L4, KIAA0319L, NANOG, TRMT2B, FAM110D, ATP8B4, BTNL8, DENND1C, CNTNAP3, TMC7, ZNF696, ESRP2, ZNF442, MAP6D1, NUP85, TCEAL4, PHC3, ADM2, HDAC11, SYNPO2L, ZC3H14, LPCAT1, SLC35E1, TMEM156, RIN3

Column: 13048_2014_87_MOESM1_ESM.pdf-114-C10orf97
Genes (36): CTC1, ZNF614, MOGAT2, MAP3K19, CCDC15, EDC3, UBTD1, PROSER1, PANK2, TM2D3, ATOSB, WDR26, ITPKC, CSRNP3, SLC8B1, CENPT, PHAF1, CCDC92, FBXL18, PAAF1, THOC7, FOXRED2, SPG11, UXS1, OPA3, TRPM3, SLC66A2, ZNF703, TRIM45, MZT2B, RUFY1, PTGES2, PIGZ, CDK5RAP3, NAA25, TMEM134

Column: 13048_2014_87_MOESM1_ESM.pdf-115-MTERFD3
Genes (39): WNT5B, ULBP1, CEP44, GKAP1, TUBB1, ILKAP, TNKS2, CYB5B, COLEC12, PDCD1LG2, DDHD1, WDR82, SH3BP5L, ASXL3, PPP1R2C, COASY, TAS1R1, CLPTM1L, DNAJC5, EPC1, REEP4, STARD5, TRAF3IP3, GJA9, LRRC27, WDCP, PRR3, TMPRSS5, BPIFB2, TTYH3, COL18A1, TSEN2, ZNF436, ZKSCAN3, CXXC4, CD276, LY6G5C, UBXN6, ESX1

Column: 13048_2014_87_MOESM1_ESM.pdf-116-OR51E2
Genes (41): TMEM163, SLIRP, ITFG1, NDEL1, STMN4, MAP1LC3B, CDADC1, DOCK8, CDT1, TRMT1L, LRRC3, GFOD2, LMAN2L, ZNF611, LAS1L, RNF146, ACSBG2, TSC22D4, TRIM8, ISCA1, TDRD3, CFHR5, C6orf62, KRTAP2-1, RCC1L, PTDSS2, NETO1, HYI, CYRIA, OR12D3, TSSK3, YIPF5, VOPP1, OR2B2, OR5V1, SLC38A1, TLR10, SNX27, RAB1B, CLPB, CSRNP2

Column: 13048_2014_87_MOESM1_ESM.pdf-117-FAM108A1
Genes (38): SH3BGRL2, RTP3, ADPGK, COG3, CCDC70, SESN2, RAMAC, PUS7L, UCK1, ARHGAP24, L3MBTL2, FCRL5, RILP, KRTAP4-12, AKR1E2, INO80B, AMMECR1L, MXD3, YPEL3, GPR101, PMFBP1, CALN1, SCRT1, DNAL1, SLC25A31, HDHD3, TRPT1, TAAR8, RTBDN, RIOK1, DUSP15, FCRL4, CCM2, TEX101, FRMD8, TFAP2D, CD99L2, ITCH

Column: 13048_2014_87_MOESM1_ESM.pdf-118-ARMC10
Genes (38): USP44, SPATA9, EIF2A, SPNS1, MYCBPAP, ADGRV1, FCAMR, KIRREL2, KCNK16, HDHD2, KRTAP9-3, C4orf17, PRSS27, NSRP1, CTTNBP2, CCDC8, SLC25A2, TMPRSS13, TEX35, SETDB2, ANGPTL6, KRTAP3-2, FAM186B, REG4, KRTAP17-1, KRTAP3-1, STK40, HASPIN, ESYT3, SPATA16, RAB34, QRICH2, SYT16, WDR87, MRO, USP26, KRTAP1-5, SYT15

Column: 13048_2014_87_MOESM1_ESM.pdf-119-Unknown
Genes (39): ZNF541, NLRC5, WDR75, RNF135, TRAF7, GARNL3, POLDIP3, MAF1, SPATA31H1, TMEM164, USP48, RTL6, TMEM79, BTBD10, TMEM117, CAMKK1, ALKBH7, DCUN1D5, MEX3B, ATP13A4, ELMOD3, METTL25, CIAO2A, NOA1, TXNDC2, LRRC8C, SETD3, GTF2IRD2, SLA2, BLTP1, SGIP1, NICN1, PRAM1, TMEM126A, RNASEH2C, FLYWCH1, EVA1A, PSMG3, SNX29

Column: 13048_2014_87_MOESM1_ESM.pdf-120-C1orf57
Genes (39): CHLSN, ELOF1, ACBD6, MCRIP2, EIF1AD, HVCN1, SLX4, MON1A, AKT1S1, MAML2, GINS4, NAA38, CAPNS2, LCOR, JAGN1, CDIN1, ZNF333, SYVN1, HHIPL1, MEGF11, NUDT16L1, ADGRA1, ABLIM2, PHYHIPL, COL25A1, ARFGAP2, ACTRT3, ZNF414, DOT1L, MRPL43, ZDHHC16, GNPTG, DCTN5, SRRM4, FRMPD3, ZNF528, UQCC2, NUDT22, JPH4

Column: 13048_2014_87_MOESM1_ESM.pdf-121-PARD6B
Genes (31): TTBK1, ABHD1, ZBTB37, CRACR2A, USP32, GJA10, HINT2, PLCD4, ATP5MK, PRRC2B, EBPL, CNDP1, CREB3L3, LCE3D, INSM2, FCRLA, KRABD3, POFUT3, PIGO, NFKBID, PLPP7, SPZ1, NAA11, SFT2D3, IL17RC, MCEE, PHF5A, SLC9A7, DPY30, ZNF607, ZGPAT

Column: 13048_2014_87_MOESM1_ESM.pdf-122-C9orf70
Genes (39): ZC3H10, VCF1, RIOX2, C1orf94, TNS4, FBH1, FIZ1, PRPF38A, FAM86B1, TIMCC, MFSD2A, RPUSD4, IGSF21, SLC35B4, FBXL20, ZSCAN10, POMGNT2, REPS1, TMEM60, NFATC2IP, PIGY, CORO6, ZFYVE19, AGBL4, ARHGEF39, RITA1, TMEM128, HSH2D, TMEM87B, MAEL, WDR73, COX14, TMTC4, RBM17, RERG, CBR4, PTPN5, CEP89, ZNF341

Column: 13048_2014_87_MOESM1_ESM.pdf-123-KRTAP9-4
Genes (39): STRIP1, SERPINB11, MVB12B, SEC16B, KRTAP4-5, KRTAP4-3, TRIM4, HPS4, GALP, KRTAP4-2, TRIM5, TRIM15, UNK, FATE1, PPP1R3F, CCNB3, CIPC, SERPINB12, ANKRD13A, ZFHX2, TANC1, ABCC10, SYDE1, SSH2, DISP2, LHX4, DNAJC5B, ALG2, HELZ2, ZIC5, GAL3ST3, ABCC11, CABS1, KIAA1755, CNTNAP4, ZCRB1, CFAP74, RGS8, SLC22A16

Column: 13048_2014_87_MOESM1_ESM.pdf-124-SLAMF9
Genes (36): COX19, KIAA2013, ERVH48-1, SHF, BMF, TMEM116, ZNF622, LACRT, ZNF479, CCDC97, KNSTRN, EFCAB11, TSR2, FRMD7, TGIF2LY, ZNF551, KLHL13, CARMIL3, DYNC2I2, TSPAN18, IFT20, MLIP, EMILIN3, ZNF160, RHOT2, GADD45GIP1, TIMM29, EFCAB12, VCF2, TICRR, DUOXA1, ZNF598, UBE3B, CCDC126, BTBD6, MCFD2

Column: 13048_2014_87_MOESM1_ESM.pdf-125-C9orf123
Genes (40): ADCK2, MTSS2, MTG1, UBXN11, RFT1, DPP9, UBTD2, ANKRD40, BOD1, ANKRD30A, ZNF461, MTDH, RPS19BP1, MYOZ3, ATP23, CABLES1, TIMD4, SLC39A13, CERS5, CREB3L1, RCSD1, IDI2, ZNF585B, WDR20, NEK9, ZNF804A, CCNQ, ACBD5, COG7, NUP210L, YTHDC1, ZNF830, ISX, ZC3HAV1L, OXNAD1, ZNF251, FMNL3, XTBD1, ESAM, NXPE3

Column: 13048_2014_87_MOESM1_ESM.pdf-126-LYK5
Genes (36): MAPK1IP1L, NT5C1B, MOB1B, OLFM2, HELB, CAMK2N2, G6PC3, IGSF8, ASB16, HNRNPLL, ZNF101, ACTR8, MYL10, DPH7, TMEM169, ACP4, ARMC6, METTL18, CACNA2D4, CAPZA3, OPALIN, PRDM6, ZFAND4, TMEM44, LDHAL6B, ATP5IF1, KCNG4, C1orf105, H2AC25, PIGM, MYOCD, ORAI3, ATXN3L, TMEM183A, MRFAP1, IMP4

Column: 13048_2014_87_MOESM1_ESM.pdf-127-SFXN1
Genes (33): TIRAP, ORMDL3, TP53RK, CIMAP1A, GOLM2, HELQ, C12orf57, SLC46A1, UCN3, TXNRD3, GTF3C6, SLC22A9, TMEM106A, PLCD3, PAXBP1, SLC35A4, NLRP3, SLC2A13, DTX2, ABCC12, PIK3IP1, BUD23, SIGLEC11, CMTM7, RP1L1, EGLN3, LARP4, VPS26B, FNIP1, ZIM3, ARHGAP12, SAAL1, STX1B

Column: 13048_2014_87_MOESM1_ESM.pdf-128-ERMAP
Genes (41): CGAS, SLITRK1, ARHGEF25, PCMTD1, FCRL1, UHRF2, STK11IP, SLC25A26, CYGB, OSBPL9, C1QTNF3, GALNT13, PGLYRP3, OSBPL5, TRMT61A, FCRL3, GPRIN1, MYSM1, SMYD4, CSMD3, SMIM19, TNFRSF13C, MALSU1, ZNF653, OSBPL7, COP1, PTPMT1, SLAMF6, KIR3DL3, ARHGAP33, RMI2, FHAD1, FMNL2, RNF157, CCDC124, C1QTNF1, RAB3C, C1QTNF6, CSMD2, BTBD9, OMA1

Column: 13048_2014_87_MOESM1_ESM.pdf-129-LRRC58
Genes (41): TOP1MT, SNAP47, UBE2J2, SSX2IP, ZMYND19, BORCS5, THEM4, CLNK, GRIN3A, RFFL, GPR62, RAB3IP, MAS1L, PARD3B, CIB3, CATSPER1, COX20, TSEN15, SLC22A12, FTSJ3, ACSM1, WFIKKN1, SH2D1B, MRGPRX2, LYPD1, MED12L, MOGAT1, SLC26A8, DEFB118, TAGAP, MRPL54, ZNF354B, PPP1R27, TMC1, PANX3, AGAP3, SLC16A10, DCD, CNTROB, PLAAT5, ART5

Column: 13048_2014_87_MOESM1_ESM.pdf-130-C10orf90
Genes (42): SFXN2, ZNF488, SLC36A4, SNX20, CLBA1, RNASE11, UBALD1, AGBL1, AEBP2, ZNF641, TMEM52B, CASP12, ANAPC16, FSD2, OR5P2, ANKS3, SLC24A4, NOPCHAP1, TMEM132D, JAML, TPPP2, TPH2, C16orf78, CDYL2, TEX29, RXFP2, SPACA7, MMP21, TEX26, PLD4, RHEBL1, SLC15A4, LRRC28, ARL14EP, FAM24A, NOXRED1, KRABD5, FOXN4, AK7, ACOT4, CCDC38, CEP20

Column: 13048_2014_87_MOESM1_ESM.pdf-131-LOC124512
Genes (41): OR4D2, MFSD12, CNTD1, WFIKKN2, USH1G, MIEF2, MOB3A, SHE, BACC1, NDUFA11, COX6B2, SPATA32, TBC1D16, NLRP8, RPTN, CYP4F22, IZUMO2, RAVER1, C2CD4C, GIPC3, KRT222, LRRC38, SWSAP1, MBD3L2, MSI2, HSF5, CCSAP, LRRC25, DIPK1C, ZPBP2, ZNF543, WTIP, CCDC43, ZNF491, B4GALNT2, PCP2, WDR81, GJD3, EFCAB13, HSPB6, KDF1

Column: 13048_2014_87_MOESM1_ESM.pdf-132-B3GALT6
Genes (38): C20orf144, NUP35, BHLHE23, ASB17, MAB21L3, CSTL1, GAB4, UHMK1, WFDC12, TEDDM1, DMBX1, TMEM150A, KLF17, MRPL55, DCST2, WDR64, DRAM2, SGSM1, ZNF684, MITD1, TMCO2, TMEM125, IQGAP3, GJB4, FSAF1, ZNF280A, EDARADD, C1orf122, TANGO2, SLX4IP, PROKR2, PPP1R21, TCEANC2, SYT2, MBOAT2, NAXE, TSACC, ZNF831

Column: 13048_2014_87_MOESM1_ESM.pdf-133-CNTNAP5
Genes (36): TTC32, CMBL, TMEM174, EGFLAM, TAMM41, RFTN2, FLACC1, GALM, SLC66A3, ADAD1, LYZL4, ZNF513, POU5F2, SMIM43, ZPLD1, UBR3, SLCO6A1, LSM11, KCNH8, ACVR1C, SCLT1, METTL6, SYNPR, SLC9B2, POC5, C3orf49, KCTD18, FAM131A, ACMSD, UGT3A1, TAF8, ERICH6, TMEM42, CD200R1, CPO, FAM3D

Column: 13048_2014_87_MOESM1_ESM.pdf-134-ANKRD43
Genes (38): KRTAP13-1, RALYL, FOXR2, SOFU1, C5orf24, ASB6, ASB10, AMER1, C6orf141, FUNDC1, GAB3, TAAR9, RPP25L, SSMEM1, CARNMT1, CLVS2, COL26A1, TRIM50, SPATA31G1, OR6B1, SGCZ, MAGEC3, TMEM270, ABRA, BEND2, MPLKIP, TAAR1, LCN8, MUC17, SHROOM1, SPIN4, KLF14, PNCK, DCAF4L2, GOT1L1, NOBOX, MTPN, TAF1L

Column: 13048_2014_87_MOESM1_ESM.pdf-135-ASB8
Genes (39): CACUL1, CNBD2, ZSWIM3, C20orf96, DEFB129, DCANP1, OR51E1, SLC34A3, ASB15, TMEM86A, ASB12, SUN5, RAB40A, SCP2D1, BRI3BP, MIB2, ASB14, RNF32, NRSN1, BPIFA2, APOBEC3D, SMCR8, WFDC6, STK35, SRXN1, SESN3, PSMA8, KRT72, LIPJ, TRPM6, MYL6B, ZBTB46, CCM2L, TLDC2, C20orf173, FAM76B, CTCFL, ZFP28, SREK1

Column: 13048_2014_87_MOESM1_ESM.pdf-136-OR10A5
Genes (24): GSC, CCDC42, SPATS1, GLT1D1, DNAAF8, VWA3A, TMCO5A, TERB2, FAM81A, PIK3R6, RDH12, CD300LF, A2ML1, CPNE8, NRG4, ABHD12B, EME1, ZFP90, RBFOX3, DNHD1, FBXL14, SERPINA12, ODF4, BEAN1

Column: 13048_2014_87_MOESM1_ESM.pdf-137-TMC8
Genes (29): PROSER3, NBPF4, ZNF563, ZNF524, GLIS1, CAPN12, KNCN, C1orf52, PHF13, BROX, CBLN2, ZNF583, ZNRF4, ZNF582, HIPK4, FAM187B, SLC60A1, SPC24, KLC3, ZNF599, IGFL2, UBE2U, LYPD4, PM20D1, ZNF558, ANKRD29, SIX5, DSG4, FAM163A

Column: 13048_2014_87_MOESM1_ESM.pdf-138-MGC27382
Genes (25): ZNF362, IL23R, BPIFB4, NFAM1, RNF187, MEI1, FAM78B, TTL, CKAP2L, C22orf15, CCDC24, GARIN4, CFAP57, SLC9B1, LIPI, GTSF1L, SHISA4, DCST1, PHETA2, C1orf210, SMYD1, COMMD7, DUSP18, IGSF5, HORMAD2

Column: 13048_2014_87_MOESM1_ESM.pdf-139-LOC150577
Genes (26): SH3D19, GAREM2, FAM117B, BTLA, GPBAR1, THAP6, ERFE, PPP4R2, CPNE9, COPS9, C2orf15, DPPA2, CMTM8, UPP2, NIPAL1, SCFD2, CATSPERT, TAFA4, ZSWIM2, CCDC12, TEX55, SLC23A3, DTX3L, PPP1R1C, C3orf22, WDSUB1

Column: 13048_2014_87_MOESM1_ESM.pdf-140-C4orf26
Genes (26): HDGFL1, ATP6V0E2, PEBP4, RNF145, AMOTL1, TMEM74, OR1Q1, VKORC1L1, MBOAT1, SPINK13, ZNF746, DAB2IP, TTLL11, VPS37D, AMZ1, CDCA2, RBM33, RASGEF1B, IRX2, GIMAP8, GARIN3, FAM53A, AMOT, ARSK, SAMD3, AK8

Column: 13048_2014_87_MOESM1_ESM.pdf-141-LOC158257
Genes (35): PABIR3, ZNF579, CLEC14A, ADAD2, AWAT1, ANKFN1, CBLL2, TBC1D21, ZNF610, SYNE3, SPPL2C, MAPDA, PATE1, TSTD2, SAMD15, CIMAP1C, TRPV3, PGBD4, MDGA2, SLC16A11, SLFN5, ZFPM1, RETREG3, ZC3H11D, ZXDB, SAXO1, SHOC1, CLEC12A, FBXO39, GARIN2, DEUP1, CCDC60, LMNTD1, SLC35G1, EXD1

Column: 13048_2014_87_MOESM1_ESM.pdf-142-ZNF383
Genes (40): TMEM273, SDE2, CLEC4F, ADGRF3, OIT3, DCLK2, COMMD6, CLEC4C, SLC30A8, ADGRA3, STKLD1, PLPPR5, OLIG3, GIMAP1, ZBTB49, APCDD1L, POFUT4, FAM43B, CCDC185, HTR3C, ZNF540, PARP15, SYNE4, OXER1, SPRR4, KCNV2, XIRP1, SSBP4, THAP5, UBL4B, FNDC7, TDRD5, GIMAP7, GBP6, SPIN3, CNBD1, TMEM252, WBP2NL, ZNF169, RNF133

Column: 13048_2014_87_MOESM1_ESM.pdf-143-PSORS1C2
Genes (37): TMEM201, ASXL1, ZNF48, VSTM4, HIGD2A, LDHD, ZNF626, ARID2, ZNF627, AGO4, CLYBL, DNAH10, KRT78, FAAP20, GSX2, SPMIP3, GGN, U2AF1L4, ALG14, ANKRD24, PGAM5, PIANP, ZNF721, IMMP1L, GARIN6, DCP1B, ZNF778, ADCY4, UBR1, TMT1B, ZNF384, CC2D1B, ZFC3H1, KCNG3, CCER1, SDR16C5, NUDT10

Column: 13048_2014_87_MOESM1_ESM.pdf-144-KRTCAP2
Genes (32): CREG2, DENND6A, FBXO15, FLCN, TIGIT, RWDD4, LRRC45, TMEM268, KCTD6, SLC51A, RANBP3L, GABRR3, LGI3, STT3B, SPMIP9, ZSCAN4, CCDC171, TMEM154, TMEM192, GKN2, RPL22L1, RNF215, DHFR2, APOBEC3F, PIKFYVE, KRTCAP3, SPEM2, KHDRBS2, ADCK5, CRTC2, IBA57, RDM1

Column: 13048_2014_87_MOESM1_ESM.pdf-145-C9orf90
Genes (31): ALKBH3, CCNY, SPATA19, MICU2, TMEM31, FAM171A1, CES5A, NLRP11, HEPACAM, MRPL21, TYSND1, OOSP2, HNRNPA3, MED19, MTIF3, DLEU7, ZNF804B, CERS3, YPEL4, CYB561A3, TBATA, RTL3, PLAC9, GSX1, DOK6, TLCD5, SLC37A2, ADGRG5, TIGD3, ANO5, CALHM4

Column: 13048_2014_87_MOESM1_ESM.pdf-146-C6orf189
Genes (38): VSTM2A, PRPS1L1, TMED4, ITPRID1, VGLL2, DAGLB, RSBN1L, KCTD20, TMEM130, FERD3L, FOXK1, ZSCAN25, SPDYA, BRAT1, SCUBE3, LNX2, GPRC6A, MAPK15, ADGRF4, TSPO2, RFX6, OPN5, TBC1D32, ZSCAN23, PPP1R35, PHACTR1, CCZ1B, SEMA3D, ZBTB12, DEFB119, PI16, TMEM217, FBXL13, CNPY4, LHFPL5, MS4A6E, ARMC12, LRRC73

Column: 13048_2014_87_MOESM1_ESM.pdf-147-DEFB122
Genes (26): DEFB125, CALHM5, ATP6V0D2, MSRB3, ZNF396, CDC26, AFG1L, KCTD13, CALHM1, STH, FBXO33, BPIFC, GAS2L2, IL27, RALGAPA1, RNF169, TMEM9, CXorf58, PRR14L, ASPHD1, FNDC5, ZDHHC20, AKNAD1, TTLL10, YTHDF3, PELI3

Column: 13048_2014_87_MOESM1_ESM.pdf-148-LOC255025
Genes (31): NPB, SERINC5, TCERG1L, MPV17L, EML3, UTS2B, CCDC110, ZNF718, HEATR9, ST6GALNAC3, PCSK9, RNF144B, H2BC1, FRMD3, SYCE2, SCML4, COL6A5, NUDT14, GCSAM, CFAP65, TCP11L2, PDZD9, TAB3, PAN3, CBARP, NALCN, ZNF549, PLCXD2, TINCR, ANKRD31, GLIPR1L1

Column: 13048_2014_87_MOESM1_ESM.pdf-149-WFDC11
Genes (26): RGL4, JAKMIP3, OR5J2, SELENOH, TAS2R45, AQP11, NPHP4, WFDC9, WFDC10B, PRSS33, OR51B5, C10orf53, TIPRL, PGBD2, TAS2R39, OR8D2, FDCSP, IFNL1, IFNL2, FOXR1, P4HA3, MAGI3, TAS2R19, SSX7, TAS2R50, TAS2R41

Column: 13048_2014_87_MOESM1_ESM.pdf-151-LOC283902
Genes (24): TSEN54, METRNL, ZSCAN1, KANSL1, C17orf78, GDPD1, ZNF776, TMEM145, HID1, ZNF875, PIGW, NDUFAF8, SLC26A11, ZNF615, BOD1L2, CCDC57, ZIK1, PTGR3, SEPTIN4, ZNF780A, ZNF575, SLC25A42, NUDT7, SLC9C2

Column: 13048_2014_87_MOESM1_ESM.pdf-154-C8orf31
Genes (27): PPM1J, RFESD, P2RY8, KRTAP7-1, TRIM42, KRT73, KRTAP8-1, VN1R2, YIPF6, MAGEB18, KRTAP11-1, TTC6, LUZP2, KRTAP19-1, RAB7B, H2BW2, SERPINA9, FBXO43, NLRP10, FAM78A, MMAB, VN1R5, CLEC4D, TMEM225, EIF4E3, SCARA5, KLHL10

Column: 13048_2014_87_MOESM1_ESM.pdf-156-LHFPL1
Genes (34): RTN4RL2, FREM2, RSPO4, FMN1, ZSCAN22, TBX10, MALRD1, PLCXD3, FIGLA, NIPAL4, ZNF284, SMTNL2, ANKDD1A, ATP13A5, ZNF391, PRAMEF10, GOLGA6A, ZKSCAN2, C6orf58, GARIN1A, ZNF81, GATD1, C6orf52, MOGAT3, ANKRD33, NME9, STAC2, GNAT3, PAQR9, NUP43, H1-7, FAM131C, NANOS3, RBPMS2

Column: 13048_2014_87_MOESM1_ESM.pdf-157-RILPL1
Genes (28): TBC1D10C, SPMIP8, KRTAP10-11, IGFL1, ZACN, CCDC178, GSTK1, LCE1E, ZC3H6, TMEM205, C12orf42, RNF148, SIMC1, CCDC172, PTAR1, MTCL3, ENHO, ZNF568, DRAXIN, SPATA12, IRF2BP2, ATP9B, SAXO5, EFCAB5, AGRN, FBXW10B, BMP8A, HDDC3
